Paper: PMC6533083
Gene lists read by software from the paper's tables and supplementary files (Rummagene). Names were converted to human gene symbols, whatever the organism studied; row order is not kept.

Column: elife-44306-supp4.xlsx-Table_S4-Supplementary_File_4_PAX8_gene_signature_expression
Caption: 4F. We defined a PAX8 signature by merging uniformly deregulated targets upon PAX8 inactivation (**Supplementary file 4**)  PAX8 gene signature expression
Genes (186): LRCH2, NMNAT2, ATP2B2, EPN3, TSHR, ANKRD6, REN, ACTL8, SP8, CCDC88C, KLRF1, PBK, ADAMTS18, PPP1R14C, LMO3, OPN3, CLEC18A, TSPAN1, NOX4, FLG, CHRDL1, SST, JADE3, TMOD1, RASL12, LCK, MAMDC2, SOX7, CYP2S1, HGD, POLR3G, LGR5, BMP7, CLEC18B, FOXI3, CTTNBP2, DPP4, CECR2, PSAT1, EPS8L1, CSH2, IRF8, DMBX1, SORCS1, ITGB3, GPRC5B, SERTM1, GCNT4, PRKX, BLACAT1, KCNIP1, KCNJ5, SERPINA5, PDE1B, PKDCC, SPOCK2, RAP1GAP, GRB10, SLC14A2, MAP7, TIPE1, CRNN, PLCG2, LRRN4, SLC26A2, ASAP2, CCDC146, HES2, NKX2-1, TMPRSS15, AKAP6, DEPDC1B, PCLAF, CLDN16, DLGAP3, KCNJ16, NMU, PTPN7, KISS1, ALPL, ADAMTS9, UPK1B, TRHDE, RCSD1, HKDC1, LHX1, LYPD1, SPON1, FAM135B, MAL, TSC22D3, GRAMD1B, LEMD1, FBLN7, IL1R2, EPHA1, DHRS2, ARNT2, TPO, PNOC, CFTR, RAB11FIP4, AMIGO2, TMEM169, TBC1D10C, RNF144B, RASL10A, ID1, ZNF185, DCDC2, GBX2, CSH1, CYRIA, KLHL14, SYK, MBOAT1, RNF180, PLEKHG1, DNMT3B, EHF, DSC2, RASEF, ABCA4, GRB7, IGFBP2, KLRG2, PLCH1, SEMA5B, HLA-DMB, CXCR4, ST6GAL1, GSTA1, CA12, BCL7A, FER1L6, CLGN, CENPV, LAMA2, ZNF114, RHEX, UGT8, EPCAM, CPNE4, COL28A1, PRSS2, FILIP1, PIF1, GRIN2A, TMEFF1, HCAR1, DOC2B, ENPP3, SACK1A, RESF1, DIRAS2, CLDN1, DAPP1, SIAH3, TMEM252, ESRRG, GLDC, SLC26A7, FGF18, RNF144A, MUSK, LAMA1, PODN, TLL2, DLGAP1, OSBPL3, NRARP, FOLH1, HAPLN3, FAM81A, SLC7A2, LPAR1, NCAM1, HMMR, KIAA0040, FGD4, PIK3AP1, ELN, FYB2, SCN4B, TPK1, GPM6A

Column: elife-44306-supp4.xlsx-Table_S4-Unnamed_1
Caption: 4F. We defined a PAX8 signature by merging uniformly deregulated targets upon PAX8 inactivation (**Supplementary file 4**)  PAX8 gene signature expression
Genes (185): NMU, DHRS2, CHRDL1, IRF8, SLC26A7, GRAMD1B, DLGAP1, PODN, SEMA5B, RNF180, ARNT2, UGT8, ABCA4, PKDCC, DLGAP3, TPO, SPON1, LRRN4, PCLAF, OPN3, ACTL8, NOX4, FLG, TMOD1, FAM81A, HAPLN3, TMEM252, PBK, HKDC1, KCNJ16, CTTNBP2, RNF144B, FAM135B, CA12, DOC2B, ESRRG, LRCH2, GBX2, LCK, PLEKHG1, RNF144A, CYP2S1, ZNF114, SERTM1, NCAM1, FYB2, SPOCK2, ELN, EPHA1, RCSD1, LGR5, HES2, TBC1D10C, ADAMTS9, TRHDE, ALPL, PLCH1, RAB11FIP4, POLR3G, LMO3, TMEM169, JADE3, NKX2-1, LEMD1, LPAR1, PSAT1, LHX1, OSBPL3, FOXI3, TSHR, FER1L6, DIRAS2, AMIGO2, DMBX1, SYK, RHEX, FOLH1, IL1R2, BLACAT1, TSC22D3, PLCG2, CSH2, CECR2, BCL7A, TLL2, RASL12, EPCAM, PIK3AP1, GPM6A, CYRIA, SIAH3, SERPINA5, HGD, REN, DPP4, DNMT3B, MUSK, AKAP6, SORCS1, PDE1B, CLDN16, KCNIP1, GSTA1, ENPP3, KIAA0040, DCDC2, COL28A1, FGD4, HMMR, KLHL14, ZNF185, TPK1, HLA-DMB, MAL, LAMA1, TMPRSS15, KLRG2, PNOC, GLDC, KISS1, SLC7A2, ASAP2, MAP7, ITGB3, CXCR4, SCN4B, EPN3, RASEF, PPP1R14C, ST6GAL1, SP8, SLC14A2, CLEC18A, FGF18, FBLN7, EPS8L1, DSC2, SOX7, GRIN2A, CENPV, PRKX, CFTR, NMNAT2, BMP7, CPNE4, DAPP1, SLC26A2, KLRF1, MAMDC2, CLDN1, RAP1GAP, CCDC88C, SACK1A, LAMA2, TIPE1, GPRC5B, PRSS2, UPK1B, MBOAT1, EHF, CCDC146, KCNJ5, CSH1, GRB10, ATP2B2, SST, TMEFF1, CRNN, PTPN7, PIF1, ANKRD6, HCAR1, NRARP, ADAMTS18, TSPAN1, GRB7, CLEC18B, RESF1, FILIP1, RASL10A, CLGN, GCNT4, IGFBP2, LYPD1, DEPDC1B
